Paper: PMC8478156
Gene lists read by software from the paper's tables and supplementary files (Rummagene). Names were converted to human gene symbols, whatever the organism studied; row order is not kept.

Column: Table_2.xlsx-actionableAll-Hugo_Symbol
Caption: existence of actionable mutations, 47% of all cases harbored at least one actionable mutation (**Supplementary Table 7**)  Click here for additional data file
Genes (13): AKT1 BRAF BRCA1 BRCA2 ERBB2 GNAS IDH1 KRAS MAP2K1 NRAS PDGFRA PIK3CA SF3B1

Column: Table_1.XLSX-Supplementary_Table_6_pathway_g-gene
Caption: canonical signaling pathways responsible for cellular proliferation, as previously described (Sanchez-Vega et al., 2018; **Supplementary Table 6**)  Click here for additional data file
Genes (330): ABL1 ACVR1B ACVR2A ADAM10 ADAM17 AJUBA AKT1 AKT1S1 AKT2 AKT3 ALK AMER1 APC APH1A APH1B ARAF ARHGAP35 ARRDC1 ATM AXIN1 AXIN2 BRAF CBL CBLB CBLC CCND1 CCND2 CCND3 CCNE1 CDK2 CDK4 CDK6 CDKN1A CDKN1B CDKN2A CDKN2B CDKN2C CHD4 CHD8 CHEK2 CIRSR CNTN1 CNTN6 CRB1 CRB2 CRB3 CREBBP CSNK1D CSNK1E CTBP1 CTBP2 CTNNB1 CUL1 DAB2IP DCHS1 DCHS2 DEPDC5 DEPTOR DKK1 DKK2 DKK3 DKK4 DLK1 DLL1 DLL3 DLL4 DNER DTX1 DTX2 DTX3 DTX3L DTX4 DVL1 DVL2 DVL3 E2F1 E2F3 EGFL7 EGFR EIF4EBP1 EP300 ERBB2 ERBB3 ERBB4 ERF ERRFI1 FAT1 FAT2 FAT3 FAT4 FBXW7 FGFR1 FGFR2 FGFR3 FGFR4 FHL1 FLT3 FNTA FNTB FRAT1 FRAT2 FZD1 FZD10 FZD2 FZD3 FZD4 FZD5 FZD6 FZD7 FZD8 FZD9 GRB2 GSK3B HDAC1 HDAC2 HES1 HES2 HES3 HES4 HES5 HEY1 HEY2 HEYL HIPK2 HMCN1 HRAS ICMT IGF1R INPP4B INSR INSRR IRS1 IRS2 ITCH JAG1 JAG2 JAK2 KAT2B KDM5A KIT KRAS KSR1 KSR2 LATS1 LATS2 LEF1 LFNG LGR4 LGR5 LIMD1 LLGL1 LLGL2 LRP5 LRP6 LZTR1 MAML1 MAML2 MAML3 MAP2K1 MAP2K2 MAPK1 MAPK3 MAPKAP1 MAX MDM2 MDM4 MET MFAP2 MFAP5 MFNG MGA MLST8 MLX MLXIP MLXIPL MNT MOB1A MOB1B MRAS MTOR MXD1 MXD3 MXD4 MXI1 MYC MYCL MYCN NCOR1 NCOR2 NCSTN NDP NF1 NF2 NOTCH1 NOTCH2 NOTCH3 NOTCH4 NPRL2 NPRL3 NRARP NRAS NTRK1 NTRK2 NTRK3 NUMB NUMBL PDGFRA PDGFRB PDK1 PEA15 PEBP1 PIK3CA PIK3CB PIK3R1 PIK3R2 PIK3R3 PIN1 PLXNB1 PORCN PPP1CA PPP2R1A PSEN1 PSEN2 PSENEN PTEN PTPN11 PTPN14 RAC1 RAF1 RAPGEF1 RAPGEF2 RASA1 RASA2 RASA3 RASAL1 RASAL2 RASAL3 RASGRF1 RASGRF2 RASGRP1 RASGRP2 RASGRP3 RASGRP4 RB1 RBPJ RBPJL RBX1 RCE1 RET RFNG RHEB RICTOR RIT1 RNF43 ROS1 RPS6 RPS6KA3 RPS6KB1 RPTOR RSPO1 SAP30 SAV1 SCRIB SFRP1 SFRP2 SFRP4 SFRP5 SHC1 SHC2 SHC3 SHC4 SHOC2 SKP1 SMAD2 SMAD3 SMAD4 SNW1 SOS1 SOS2 SOST SPEN SPRED1 SPRED2 SPRED3 STK11 STK3 STK4 TAOK1 TAOK2 TAOK3 TCF7 TCF7L1 TCF7L2 TEAD1 TEAD2 TEAD3 TEAD4 TGFBR1 TGFBR2 THBS2 TLE1 TLE2 TLE3 TLE4 TP53 TSC1 TSC2 WIF1 WNT1 WNT10A WNT10B WNT11 WNT16 WNT2 WNT3A WNT4 WNT5A WNT5B WNT6 WNT7A WNT7B WNT8A WNT8B WNT9A WNT9B WTIP WWC1 WWTR1 YAP1 ZNRF3
